Paper: PMC6718416 (part 2 of 3)
Source: Rummagene, which extracts columns of genes from supplementary tables. Genes are given as human symbols even where the study used another organism, and not in the table's order.

Column: 41467_2019_11721_MOESM3_ESM.xlsx-CD44H_LTED-Unnamed_0
Caption: cells, we carried out sorting driven, scRNA-seq of CD44-GFP luminal breast cancer cells. About **1**  Supplementary Data 1
Genes (1265): AAMP, AASDHPPT, ABCE1, ABCF2, ABHD11, ACAA2, ACADVL, ACAT1, ACOT7, ACP1, ACTB, ACTL6A, ACTR2, ACTR6, ADH5, ADI1, ADIRF, ADISSP, ADK, ADRM1, ADSL, AGGF1, AGO2, AHCTF1, AHSA1, AIMP2, AK2, AKR7A2, ALDH3A2, ALDH7A1, ALG5, ALG8, AMD1, ANKRD39, ANLN, ANP32A, ANP32E, ANXA5, ANXA6, AP1S1, AP2M1, AP3S1, APLP2, APPBP2, APRT, AREG, ARF5, ARHGDIG, ARL1, ARL5A, ARL6IP1, ARL6IP6, ARMC10, ARPC1A, ARPC1B, ARPC3, ASF1B, ASPM, ATAD2, ATG4B, ATP1B3, ATP2A2, ATP5F1A, ATP5F1B, ATP5F1C, ATP5F1D, ATP5MC1, ATP5MC3, ATP5MF, ATP5MK, ATP5PB, ATP5PF, ATP5PO, ATP6V0D1, ATP6V1F, ATXN10, AURKA, AURKAIP1, AURKB, B9D1, BACE2, BAG3, BAX, BAZ1B, BCAP29, BCAS2, BCAS4, BCL2L12, BCL7C, BCLAF1, BID, BIRC5, BMP7, BMS1, BOLA3, BOP1, BPHL, BRAT1, BRCA2, BRIP1, BRIX1, BRMS1, BSG, BTF3, BTF3L4, BUB3, BUD23, BUD31, BZW1, C11orf58, C12orf75, C1D, C1QBP, C1orf35, C21orf58, CA12, CACYBP, CADM1, CALM1, CALM2, CALM3, CALR, CALU, CAMK2B, CANX, CAPZA1, CAPZA2, CBX1, CBX3, CCDC28B, CCDC34, CCDC47, CCDC85B, CCNA2, CCNB1, CCNB2, CCNC, CCND1, CCT2, CCT3, CCT4, CCT5, CCT6A, CCT7, CCT8, CD151, CD46, CD47, CD59, CD81, CD9, CDC123, CDC20, CDC42, CDC45, CDC5L, CDC6, CDCA3, CDCA4, CDCA8, CDK1, CDK10, CDK4, CDKN3, CDT1, CEBPZ, CELSR2, CENPA, CENPE, CENPF, CENPH, CENPK, CENPM, CENPN, CENPU, CENPV, CENPW, CFAP97, CFL1, CHCHD1, CHCHD10, CHCHD3, CHD1, CHD4, CHORDC1, CIAO1, CIAO2A, CIAO2B, CISD1, CKAP2, CKS1B, CKS2, CLDN3, CLDN4, CLDN7, CLIC3, CLMB, CLNS1A, CLSPN, CLTA, CLTB, CMSS1, CNOT4, CNOT6, COA1, COMMD10, COMTD1, COPE, COPRS, COPS3, COPS6, COQ2, CORO1A, CORO1C, COTL1, COX11, COX4I1, COX5A, COX5B, COX6B1, COX7B, CPNE3, CPSF3, CRELD2, CSE1L, CSNK2B, CSTF1, CTNNAL1, CTNNBL1, CTSH, CTXN1, CUEDC2, CXXC5, CYB5A, CYBA, CYC1, CYCS, CYRIB, DAD1, DARS1, DBF4, DBNDD1, DCAF13, DCAF7, DCP2, DCPH1, DCTN3, DCXR, DDX1, DDX18, DDX21, DDX27, DDX39A, DDX41, DDX46, DDX5, DDX56, DEF8, DEGS2, DEK, DERL2, DHFR, DHTKD1, DHX29, DIMT1, DLD, DLGAP5, DNAJA1, DNAJB6, DNAJC15, DNAJC2, DNAJC7, DNAJC8, DNAJC9, DNALI1, DNMT1, DNPH1, DOK7, DPM1, DPY30, DRAP1, DRG1, DSCC1, DTYMK, DUT, DYNC2I2, DYNLL1, DYNLT2B, EBNA1BP2, EBPL, ECHS1, ECI2, ECT2, EED, EEF1B2, EEF1E1, EFHD1, EGR1, EGR3, EID1, EIF1AX, EIF2AK2, EIF2B3, EIF2S1, EIF3B, EIF3I, EIF3K, EIF4A1, EIF4A3, EIF4E, EIF4EBP2, EIF5A, ELAVL1, ELOB, EMC8, EMC9, EMG1, EMP2, ENO1, ENY2, EPCAM, ERGIC2, ERH, ERI3, ESD, ETFA, ETFB, ETNK2, EWSR1, EXOSC3, EXOSC4, EXOSC5, EXOSC7, EXOSC8, EXOSC9, EZH2, FABP5, FAM133B, FANCI, FARSA, FARSB, FASTK, FASTKD2, FASTKD4, FAU, FBL, FBXO22, FBXO5, FEN1, FES, FH, FIS1, FKBP11, FKBP1A, FKBP4, FOS, FRG1, FUOM, FXN, G2E3, G3BP1, GABARAPL2, GADD45B, GADD45GIP1, GAL, GALE, GALK1, GAPDH, GAR1, GATA3, GCA, GCSH, GEMIN6, GET3, GFUS, GGH, GID8, GINS2, GLA, GLOD4, GLRX3, GMNN, GNAI3, GNL2, GPBP1, GPI, GPN3, GPX4, GRB2, GREB1, GRHPR, GSE1, GSTK1, GSTM3, GSTM4, GSTO1, GTF2A2, GTF2I, GTPBP4, GTSE1, GUSB, H2AJ, H2AX, H2AZ1, H2AZ2, H3-3A, H4C3, HACD3, HADH, HADHB, HARS1, HAT1, HAUS1, HCCS, HDAC1, HDAC2, HDAC3, HDHD5, HEATR6, HELLS, HENMT1, HEXB, HINT1, HLA-C, HLTF, HMCES, HMGB1, HMGB2, HMGN2, HMGN3, HMMR, HNRNPA0, HNRNPA2B1, HNRNPAB, HNRNPD, HNRNPDL, HNRNPF, HNRNPH1, HNRNPH3, HNRNPK, HNRNPM, HNRNPR, HNRNPU, HOMER3, HP1BP3, HPDL, HPF1, HPRT1, HPS1, HSBP1, HSBP1L1, HSD17B10, HSP90AA1, HSP90AB1, HSP90B1, HSPA14, HSPA1A, HSPA4, HSPA8, HSPA9, HSPB8, HSPBP1, HSPD1, HSPE1, HSPH1, HYLS1, IAH1, IDH2, IDH3A, IDH3B, IER2, IER3IP1, IFITM3, IFRD2, IFT25, IFT57, IK, IL20, IL24, ILF2, ILF3, IMP4, IMPDH2, INAFM1, ING2, IQGAP2, IRS1, IRX2, ISOC1, ISOC2, ISYNA1, ITGA2, ITGAE, ITGB1, ITGB1BP1, ITM2B, ITPK1, JPT1, JUN, KARS1, KCNK15, KCTD3, KDELR2, KHDRBS1, KIF20B, KIF23, KIFC1, KISS1R, KLF10, KLHDC4, KNSTRN, KPNA2, KPNB1, KREMEN2, KRR1, KRT17, KRT18, KRT19, KRT8, LAPTM4A, LAPTM4B, LAS1L, LDHA, LGALS1, LGALS3BP, LIG1, LIMS1, LMAN1, LMNA, LMNB1, LMNB2, LMTK3, LRR1, LRWD1, LSM12, LSM2, LSM4, LSM5, LSM6, LSM7, LSM8, LUC7L, LUC7L2, LUC7L3, LY6E, LYAR, LYPD1, MACROD1, MACROH2A1, MAD1L1, MAD2L1, MAGOH, MAGOHB, MARCHF5, MARCKSL1, MAT2A, MATK, MCM10, MCM2, MCM3, MCM5, MCM6, MCM7, MCRIP2, MDH1, MDH2, MEAF6, MED10, MED21, MED30, MED31, MED4, MEST, METAP2, METTL26, METTL2A, METTL2B, METTL5, MEX3A, MGMT, MICOS10, MICU2, MIS18A, MIS18BP1, MKI67, MKKS, MLF2, MMADHC, MOB1A, MOB4, MOCS2, MORF4L1, MPDU1, MPG, MPHOSPH10, MPHOSPH6, MPHOSPH8, MPLKIP, MRGBP, MRPL11, MRPL12, MRPL14, MRPL15, MRPL16, MRPL19, MRPL2, MRPL21, MRPL22, MRPL23, MRPL28, MRPL3, MRPL32, MRPL36, MRPL37, MRPL39, MRPL4, MRPL42, MRPL44, MRPL46, MRPL47, MRPL51, MRPS18C, MRPS2, MRPS22, MRPS23, MRPS25, MRPS26, MRPS31, MRPS35, MRPS5, MRPS6, MRS2, MRTO4, MSL3, MT1X, MT2A, MTCH2, MTPN, MTX1, MXD3, MYBL2, MYC, MYEOV, MYL12B, MYL6, MZT1, N4BP3, NAA38, NAA50, NAE1, NAMPT, NASP, NCAPG2, NDUFA11, NDUFA12, NDUFA3, NDUFA5, NDUFA8, NDUFA9, NDUFAB1, NDUFAF4, NDUFB10, NDUFB11, NDUFB2, NDUFB4, NDUFB5, NDUFB6, NDUFB7, NDUFB8, NDUFC2, NDUFS2, NDUFS3, NDUFS4, NDUFS5, NDUFS6, NDUFS7, NDUFS8, NDUFV1, NDUFV2, NDUFV3, NEIL2, NELFCD, NENF, NFIC, NFU1, NFYB, NGDN, NHP2, NIFK, NIP7, NIT2, NME1, NOC2L, NOC4L, NOL11, NOLC1, NOM1, NOP16, NOP56, NOP58, NOSIP, NPEPPS, NPM1, NPM3, NPW, NPY1R, NR2C2AP, NRBP1, NSD1, NSMCE4A, NSUN5, NT5C3B, NT5DC2, NTHL1, NTMT1, NUCKS1, NUCLEOLIN, NUDC, NUDCD1, NUDCD2, NUDT1, NUDT15, NUDT16L1, NUDT5, NUDT8, NUF2, NUP37, NUP85, NUSAP1, NUTF2, OAT, OCLN, OGFR, OIP5, ORC6, OSTF1, PA2G4, PABPN1, PAFAH1B3, PAICS, PAIP2, PAK1IP1, PALLD, PAPSS1, PARD6B, PARL, PARP1, PARPBP, PAXX, PBDC1, PBK, PCBP1, PCCB, PCID2, PCLAF, PCNA, PDAP1, PDCD10, PDCD2L, PDCD5, PDCD6, PDCL3, PDHA1, PDHB, PDIA4, PDIA6, PDLIM7, PDS5B, PDSS1, PDXK, PDZK1, PEBP1, PFDN2, PFDN4, PFN1, PGAM1, PGCKA1, PGK1, PHAX, PHB1, PHB2, PHF19, PHF5A, PHPT1, PIEZO1, PIH1D1, PIN4, PKMYT1, PKP3, PLCD3, PLEKHJ1, PLEKHO1, PLK1, PLOD2, PLP2, PMEPA1, PMF1, PMPCA, PMPCB, PNO1, PODXL2, POLD2, POLDIP2, POLE4, POLR1C, POLR1G, POLR2E, POLR2F, POLR2G, POLR2H, POLR2I, POLR2J, POLR2L, POLR3K, POMP, POP7, POR, PPA1, PPA2, PPAN, PPIA, PPID, PPIF, PPIG, PPIH, PPM1D, PPM1G, PPP1CA, PPP1CB, PPP1CC, PPP1R14B, PPP1R35, PPP2CA, PPP2R1A, PPP4C, PRC1, PRDX1, PRDX2, PRDX3, PRDX4, PRDX6, PRELID1, PRIM1, PRKAR1A, PRKAR1B, PRKCI, PRKDC, PRKRA, PRMT1, PRMT5, PRPF19, PRPF31, PRPF38B, PRPF40A, PRSS23, PSIP1, PSMA2, PSMA3, PSMA4, PSMA5, PSMA7, PSMB1, PSMB2, PSMB3, PSMB5, PSMB6, PSMB7, PSMC2, PSMC3, PSMC4, PSMC5, PSMC6, PSMD1, PSMD11, PSMD12, PSMD13, PSMD2, PSMD3, PSMD4, PSMD6, PSMD7, PSMD8, PSME1, PSME2, PSME3, PSMG1, PSMG2, PSMG3, PSRC1, PTBP1, PTCD3, PTGES2, PTGES3, PTMA, PTMS, PTRH2, PTTG1, PUF60, PWP1, QTRT1, RABIF, RAC1, RAC3, RAD21, RAD51C, RAE1, RALA, RAMP1, RAN, RANBP1, RARRES2, RARS1, RASSF7, RBBP4, RBBP5, RBBP7, RBBP8, RBFA, RBM17, RBM25, RBM28, RBM3, RBM8A, RBX1, RCC1, RCN2, RDX, REEP5, RFC2, RFC3, RFC5, RFK, RFWD3, RFXANK, RHEB, RHOD, RHOT2, RMND5B, RNASEH2A, RNASEH2B, RNASEH2C, RNF181, RNF26, RNFT1, ROGDI, RPF2, RPIA, RPL26, RPL26L1, RPL8, RPN2, RPP25L, RPP30, RPP38, RPP40, RPS14, RPS24, RPS26, RPS27A, RPS6KB1, RPS7, RRM2, RRP1, RRP15, RRP1B, RRP7A, RRP9, RSBN1L, RSL1D1, RSU1, RTCB, RTKN2, RUVBL1, RUVBL2, RWDD4, S100A10, S100A11, S100A4, S100A7, S100A9, SACK1D, SAMM50, SAP30, SAR1A, SAR1B, SASS6, SBDS, SCAMP1, SCCPDH, SCD5, SDC2, SDHA, SDHB, SEC61G, SELENOW, SEMA4C, SEPHS1, SEPTIN11, SEPTIN7, SERBP1, SERPINH1, SERTAD4, SF3A3, SF3B1, SF3B2, SF3B4, SF3B6, SFPQ, SFT2D1, SHMT1, SIVA1, SKA2, SKP1, SLC16A1, SLC25A10, SLC25A11, SLC25A4, SLC26A2, SLC27A6, SLC5A6, SLC66A3, SMAD5, SMARCA4, SMARCA5, SMC1A, SMC2, SMC3, SMC4, SMC6, SMIM30, SMKR1, SMS, SMU1, SMYD2, SNRNP25, SNRNP40, SNRNP70, SNRPA1, SNRPB, SNRPD1, SNRPD2, SNRPE, SNRPF, SNRPG, SNX2, SPATA33, SPC25, SPCS2, SPCS3, SPHK1, SREK1, SRI, SRPK1, SRRM1, SRSF1, SRSF10, SRSF11, SRSF2, SRSF3, SRSF7, SS18L2, SSB, SSBP1, STARD7, STIP1, STMN1, STMN3, STMP1, STOML2, STRAP, SUB1, SUCLA2, SUCLG1, SUGT1, SULT2B1, SUMO1, SUMO2, SUN1, SUPT16H, SUSD3, SUV39H2, SYAP1, SYNCRIP, SYPL1, SYT12, SYTL2, TACSTD2, TAF7, TAGLN2, TALDO1, TAX1BP3, TBCA, TBL3, TCAF1, TCERG1, TCF25, TCOF1, TDG, TECR, TENM3, TESMIN, TEX30, TFAM, TFAP2C, TFB2M, TFDP1, TFRC, TGFB1, TGIF1, TGOLN2, THOC3, THOC6, THOC7, THRAP3, TIA1, TIGAR, TIMCC, TIMM13, TIMM50, TIMP1, TINCR, TJP1, TK1, TM2D3, TMA16, TMED2, TMEM123, TMEM134, TMEM147, TMEM167A, TMEM18, TMEM183A, TMEM208, TMEM248, TMEM38B, TMEM50A, TMEM59, TMEM70, TMPO, TMSB10, TMX1, TNNT1, TNPO1, TOMM22, TOMM40, TOP1, TOP2A, TPGS2, TPI1, TPR, TPRKB, TPX2, TRA2B, TRAP1, TRAPPC1, TRAPPC2L, TRIM28, TRIM33, TRIP13, TRIP6, TRMT10C, TRMT61A, TROAP, TSEN34, TSEN54, TSFM, TSLIG3A, TSN, TSPAN3, TSPAN4, TSPAN6, TST, TUBA1A, TUBA1B, TUBB, TUBB4B, TUBB6, TUBD1, TUBG1, TUFM, TXLNG, TXN, TXNDC17, TXNDC9, TXNL1, TXNL4A, TYMS, U2SURP, UBAC1, UBC, UBE2B, UBE2C, UBE2D1, UBE2D2, UBE2E3, UBE2I, UBE2N, UBE2S, UBE2T, UBE2V2, UBXN4, UCHL3, UFD1, UFM1, UFSP2, UGCG, UHRF1, UMPS, UNC119, UQCC3, UQCRC1, UQCRC2, UQCRFS1, UQCRH, USP10, USP14, UTP18, VAPA, VCP, VDAC1, VDAC2, VDAC3, VPS26A, VPS29, VPS35, VRK1, WASL, WBP11, WDR18, WDR33, WDR4, WDR43, WDR46, WDR54, WDR74, WDR77, WIPI2, WWTR1, XPO1, XRCC5, XRCC6, XRN2, YBX1, YBX3, YDJC, YEATS4, YIF1A, YTHDF2, YWHAE, YWHAG, YWHAH, YWHAQ, ZC3H11A, ZC3H13, ZFP36L1, ZFP36L2, ZMPSTE24, ZNF217, ZNF326, ZNF511, ZNHIT1, ZNRD2, ZNRF1, ZP3, ZWINT

Column: 41467_2019_11721_MOESM3_ESM.xlsx-CD44L_LTED-Unnamed_0
Caption: cells, we carried out sorting driven, scRNA-seq of CD44-GFP luminal breast cancer cells. About **1**  Supplementary Data 1
Genes (1538): AAMP, AARD, AASDHPPT, ABCE1, ABCF2, ABHD11, ACAA2, ACADM, ACADVL, ACAT1, ACIN1, ACOT7, ACP1, ACTB, ACTL6A, ACTR2, ACTR6, ADH5, ADI1, ADIRF, ADISSP, ADK, ADRM1, ADSL, AFG3L2, AGO2, AHCTF1, AHSA1, AIMP1, AIMP2, AK2, AK4, AKR7A2, ALDH3A2, ALDH7A1, ALG5, ALG8, ALKBH4, ALYREF, AMD1, ANAPC7, ANKRD39, ANLN, ANP32A, ANP32E, ANXA5, ANXA6, ANXA7, AP1S1, APEH, APLP2, APOO, APRT, AREG, ARF5, ARHGDIG, ARL1, ARL5A, ARL6IP1, ARL6IP6, ARMC10, ARPC1A, ARPC1B, ARPC3, ASF1B, ASNSD1, ASPM, ASRGL1, ATAD2, ATG4B, ATP1B3, ATP2A2, ATP5F1A, ATP5F1B, ATP5F1C, ATP5F1D, ATP5F1E, ATP5MC1, ATP5MC3, ATP5ME, ATP5MF, ATP5MG, ATP5MJ, ATP5MK, ATP5PB, ATP5PD, ATP5PF, ATP5PO, ATP6V0D1, ATP6V1F, ATXN10, AUP1, AURKA, AURKAIP1, AURKB, B9D1, BACE2, BAG3, BARD1, BAZ1B, BCAP29, BCAS2, BCAS4, BCL2, BCL2L12, BCL7C, BCS1L, BGN, BID, BIRC5, BLCAP, BLVRB, BMS1, BOLA3, BOP1, BPHL, BRAT1, BRIP1, BRIX1, BRMS1, BSG, BTF3L4, BUB3, BUD23, BUD31, BZW1, C11orf58, C12orf75, C1D, C1GALT1C1, C1QBP, C1QTNF6, C1orf35, C21orf58, C5orf24, C9orf40, CA12, CA2, CACYBP, CALB2, CALD1, CALM1, CALM2, CALM3, CALR, CALU, CAMK2B, CAND1, CANX, CAPZA1, CAPZA2, CAPZB, CBFB, CBR4, CBX1, CCDC137, CCDC28B, CCDC34, CCDC47, CCDC85B, CCNA2, CCNB1, CCNB2, CCND1, CCNH, CCT2, CCT3, CCT4, CCT5, CCT6A, CCT7, CCT8, CD151, CD47, CD59, CD81, CD9, CDC123, CDC20, CDC27, CDC40, CDC42, CDC45, CDC5L, CDC6, CDCA3, CDCA4, CDCA7, CDCA8, CDK1, CDK12, CDK4, CDK5RAP1, CDKN3, CDT1, CEBPZ, CELSR2, CENPA, CENPF, CENPH, CENPK, CENPM, CENPN, CENPU, CENPV, CENPW, CEP55, CFAP20, CFAP97, CFL1, CGREF1, CHAC2, CHCHD1, CHCHD10, CHCHD3, CHCHD7, CHD1, CHD4, CHMP5, CHORDC1, CHRNA5, CHTF18, CIAO1, CIAO2A, CIAO2B, CIAPIN1, CIB1, CISD1, CKAP2, CKLF, CKMT1A, CKMT1B, CKS1B, CKS2, CLDN3, CLDN7, CLIC3, CLINT1, CLSPN, CLTA, CLTB, CMAS, CMSS1, CNIH4, CNOT4, CNOT6, COA1, COIL, COMMD10, COMMD4, COMMD6, COMT, COMTD1, COPE, COPRS, COPS3, COPS4, COPS6, COQ2, COQ9, CORO1A, CORO1C, COTL1, COX11, COX17, COX4I1, COX5A, COX5B, COX6B1, COX7B, COX7C, CPNE3, CPSF3, CRELD2, CRIPT, CSE1L, CSNK2B, CSTF1, CSTF2, CSTF3, CTNNAL1, CTNNBL1, CTSH, CTXN1, CUEDC2, CUX1, CXXC5, CYB5A, CYBA, CYC1, CYRIB, DAD1, DARS1, DBF4, DBNDD1, DCAF13, DCAF7, DCP2, DCPH1, DCTN3, DCUN1D5, DCXR, DDX1, DDX18, DDX21, DDX24, DDX27, DDX39A, DDX3X, DDX41, DDX46, DDX49, DDX5, DDX55, DDX56, DEF8, DEGS1, DEGS2, DEK, DENR, DERL2, DGUOK, DHFR, DHTKD1, DHX29, DHX33, DHX9, DIMT1, DLD, DLGAP5, DNAJA1, DNAJB6, DNAJC15, DNAJC19, DNAJC2, DNAJC7, DNAJC8, DNAJC9, DNALI1, DNASE1L2, DNMT1, DNPH1, DOK7, DPM1, DPY30, DRAP1, DRG1, DRG2, DTYMK, DUSP11, DUT, DYNC1LI1, DYNC2I2, DYNLL1, DYNLT2B, EBNA1BP2, EBPL, ECHS1, ECI1, ECI2, ECT2, EED, EEF1AKMT2, EEF1E1, EFHD1, EFTUD2, EGR1, EGR3, EID1, EIF1AX, EIF2AK2, EIF2AK4, EIF2B3, EIF2B4, EIF2S1, EIF3B, EIF3I, EIF3K, EIF4A1, EIF4A3, EIF4E, EIF4EBP2, EIF5A, EIF5B, EIF6, ELAC2, ELAVL1, ELOB, ELP5, ELP6, EMC6, EMC8, EMC9, EMG1, EMP2, ENO1, ENY2, EPCAM, EPN2, ERAL1, ERGIC2, ERH, ERI3, ESD, ETFA, ETFB, ETNK2, EWSR1, EXOSC2, EXOSC3, EXOSC4, EXOSC5, EXOSC7, EXOSC8, EXOSC9, EZH2, F12, FABP5, FAH, FAM133B, FAM178B, FAM216A, FANCI, FARSA, FARSB, FASTKD2, FASTKD4, FAU, FBL, FBXL6, FBXO22, FBXO5, FDFT1, FDXR, FEN1, FES, FH, FIS1, FKBP11, FKBP4, FOXM1, FRG1, FTSJ3, FUOM, FXN, G2E3, G3BP1, GABARAPL2, GADD45GIP1, GAL, GALE, GALK1, GAPDH, GAR1, GART, GATA3, GCA, GCSH, GEMIN2, GEMIN6, GET3, GFUS, GGCX, GGH, GID8, GINS2, GLA, GLOD4, GLRX2, GLRX3, GLUL, GMNN, GNAI3, GNL2, GOT1, GPATCH4, GPBP1, GPI, GPN3, GPS1, GPX4, GRB2, GREB1, GRHPR, GRK6, GRWD1, GSE1, GSTK1, GSTM3, GSTM4, GSTO1, GSTO2, GTF2A2, GTF2I, GTPBP4, GTSE1, GUSB, H1-10, H2AC20, H2AJ, H2AX, H2AZ1, H2AZ2, H3-3B, H4C3, HACD3, HADH, HADHB, HARS1, HAT1, HAUS1, HCCS, HDAC1, HDAC2, HDAC3, HDHD5, HEATR6, HELLS, HENMT1, HES4, HEXB, HIBCH, HILPDA, HINT1, HLA-C, HLTF, HMCES, HMGB1, HMGB2, HMGN3, HMMR, HNRNPA0, HNRNPA2B1, HNRNPAB, HNRNPD, HNRNPDL, HNRNPF, HNRNPH1, HNRNPH3, HNRNPK, HNRNPM, HNRNPR, HNRNPU, HP1BP3, HPCAL1, HPDL, HPF1, HPRT1, HPS1, HSBP1, HSBP1L1, HSD17B10, HSP90AA1, HSP90AB1, HSP90B1, HSPA14, HSPA1A, HSPA4, HSPA8, HSPA9, HSPB8, HSPBP1, HSPD1, HSPE1, HSPH1, HTRA2, HYLS1, IAH1, IDH2, IDH3A, IDH3B, IER2, IER3IP1, IFITM3, IFRD2, IFT25, IK, IL20, IL24, IL27RA, ILF2, ILF3, IMMP1L, IMP4, IMPDH1, IMPDH2, INAFM1, INF2, ING2, IQGAP2, IRX2, ISOC1, ISOC2, ISYNA1, ITGA2, ITGAE, ITGB1, ITGB1BP1, ITM2B, ITPA, ITPK1, JKAMP, JPT1, KARS1, KCTD3, KDELR2, KHDRBS1, KHK, KIF11, KIF14, KIF20B, KIF22, KIF23, KIFC1, KISS1R, KLHDC4, KNSTRN, KPNA2, KPNB1, KRAS, KREMEN2, KRR1, KRT18, KRT19, KRT8, KRTCAP3, LAGE3, LAMTOR5, LAPTM4A, LAPTM4B, LARS1, LAS1L, LBR, LDHA, LEPROTL1, LGALS1, LGALS3BP, LIG1, LIMS1, LMAN1, LMNA, LMNB1, LMNB2, LRR1, LRRC59, LRWD1, LSM12, LSM2, LSM4, LSM5, LSM6, LSM7, LSM8, LTA4H, LTBP1, LUC7L, LUC7L2, LUC7L3, LY6E, LYAR, MACROD1, MACROH2A1, MAD1L1, MAD2L1, MAGOH, MAGOHB, MARCKSL1, MAT2A, MATK, MBNL1, MCM10, MCM2, MCM3, MCM4, MCM5, MCM6, MCM7, MCMBP, MCRIP2, MDH1, MDH2, MEAF6, MED10, MED21, MED24, MED30, MED31, MED4, MEST, METAP2, METTL1, METTL26, METTL2A, METTL2B, METTL5, MEX3A, MGMT, MGP, MGST3, MICOS10, MICU2, MIS18A, MIS18BP1, MIX23, MKI67, MKKS, MKNK1, MLF2, MLLT10, MMADHC, MOB1A, MOB4, MOCS2, MORC4, MORF4L1, MPDU1, MPHOSPH10, MPHOSPH6, MPHOSPH8, MRGBP, MRM3, MROH6, MRPL11, MRPL12, MRPL13, MRPL14, MRPL15, MRPL16, MRPL18, MRPL19, MRPL2, MRPL21, MRPL22, MRPL23, MRPL24, MRPL27, MRPL28, MRPL3, MRPL32, MRPL35, MRPL36, MRPL37, MRPL39, MRPL4, MRPL42, MRPL44, MRPL46, MRPL47, MRPL51, MRPL52, MRPL55, MRPL57, MRPS16, MRPS18C, MRPS2, MRPS22, MRPS23, MRPS25, MRPS26, MRPS31, MRPS34, MRPS35, MRPS5, MRPS6, MRPS9, MRS2, MRTO4, MSH6, MSL3, MT1X, MT2A, MTCH2, MTFMT, MTLN, MTPN, MTRFR, MTX1, MXD3, MYBL2, MYEOV, MYL12B, MYL6, MZT1, MZT2B, N4BP3, NAA38, NAE1, NANS, NARF, NARS1, NASP, NCAPG2, NCAPH, NDFIP2, NDUFA10, NDUFA11, NDUFA12, NDUFA2, NDUFA3, NDUFA5, NDUFA6, NDUFA8, NDUFA9, NDUFAB1, NDUFAF4, NDUFB10, NDUFB11, NDUFB2, NDUFB4, NDUFB5, NDUFB6, NDUFB7, NDUFB8, NDUFB9, NDUFC1, NDUFC2, NDUFS2, NDUFS3, NDUFS4, NDUFS5, NDUFS6, NDUFS7, NDUFS8, NDUFV1, NDUFV2, NDUFV3, NEIL2, NEK2, NELFCD, NENF, NFIC, NFU1, NFYB, NGDN, NHP2, NIF3L1, NIFK, NIP7, NIT2, NME1, NMU, NOC2L, NOC4L, NOL10, NOL11, NOLC1, NOM1, NOP16, NOP56, NOP58, NOPCHAP1, NOSIP, NOTCH2, NPEPPS, NPM1, NPM3, NPR3, NPW, NPY1R, NQO1, NR2C2AP, NRBP1, NSMCE1, NSUN5, NT5C3B, NT5DC2, NTHL1, NTMT1, NUCKS1, NUCLEOLIN, NUDC, NUDCD1, NUDCD2, NUDT1, NUDT15, NUDT16L1, NUDT5, NUDT8, NUF2, NUFIP1, NUFIP2, NUP37, NUP85, NUP93, NUSAP1, NUTF2, NXT1, OAT, OGFR, OIP5, ORC6, OSTF1, PA2G4, PABPN1, PAFAH1B1, PAFAH1B3, PAICS, PAK1IP1, PALLD, PAPSS1, PARD6B, PARL, PARP1, PARPBP, PAXX, PBDC1, PBK, PCBP1, PCCB, PCID2, PCLAF, PCMT1, PCNA, PCYOX1, PDAP1, PDCD10, PDCD2L, PDCD5, PDCD6, PDCD7, PDCL3, PDHA1, PDHB, PDIA4, PDIA6, PDK2, PDLIM7, PDS5B, PDSS1, PDXK, PDZK1, PEBP1, PFDN2, PFKP, PFN1, PGAM1, PGCKA1, PGK1, PHAX, PHB1, PHB2, PHF19, PHF5A, PIEZO1, PIH1D1, PIMREG, PIN4, PITHD1, PKIB, PKMYT1, PKP3, PLCD3, PLEKHB2, PLEKHJ1, PLEKHO1, PLK1, PLOD2, PM20D2, PMF1, PMPCA, PMPCB, PNKD, PNO1, PNP, PNPT1, POLA2, POLD2, POLD3, POLDIP2, POLE3, POLE4, POLR1C, POLR1G, POLR2A, POLR2E, POLR2F, POLR2G, POLR2H, POLR2I, POLR2J, POLR2L, POLR3K, POMP, POP7, POR, PPA1, PPA2, PPAN, PPIA, PPIB, PPIC, PPID, PPIE, PPIF, PPIG, PPIH, PPM1D, PPM1G, PPP1CA, PPP1CB, PPP1CC, PPP1R14B, PPP1R35, PPP2CA, PPP2R1A, PPP4C, PRADC1, PRC1, PRDX1, PRDX2, PRDX3, PRDX4, PRDX6, PRELID1, PRIM1, PRKAR1A, PRKAR1B, PRKAR2A, PRKCI, PRKDC, PRKRIP1, PRMT1, PRMT5, PRPF19, PRPF31, PRPF38B, PRPF40A, PRPSAP2, PRRC2C, PRSS23, PSIP1, PSMA2, PSMA3, PSMA4, PSMA5, PSMA7, PSMB1, PSMB10, PSMB2, PSMB3, PSMB5, PSMB6, PSMB7, PSMC2, PSMC3, PSMC4, PSMC5, PSMC6, PSMD1, PSMD11, PSMD12, PSMD13, PSMD2, PSMD3, PSMD4, PSMD6, PSMD7, PSMD8, PSME1, PSME2, PSME3, PSMG1, PSMG3, PSRC1, PTBP1, PTCD3, PTGES2, PTGES3, PTMA, PTMS, PTPRS, PTRH2, PTRHD1, PTTG1, PUF60, PWP1, QSER1, QTRT1, QTRT2, RAB8A, RABIF, RAC1, RAC3, RAD21, RAD51C, RAE1, RALA, RAMP1, RAN, RANBP1, RANGRF, RARRES2, RARS1, RASSF7, RBBP4, RBBP5, RBBP7, RBBP8, RBFA, RBM14, RBM25, RBM26, RBM28, RBM3, RBM38, RBM39, RBM42, RBM8A, RBX1, RCC1, RCC1L, RCE1, RCN2, RDX, REEP5, RFC2, RFC3, RFC5, RFK, RFWD3, RFXANK, RHEB, RHOB, RHOBTB3, RHOD, RHOT2, RMI2, RNASEH1, RNASEH2A, RNASEH2B, RNASEH2C, RNF114, RNF181, RNF5, RNFT1, RNH1, ROGDI, ROMO1, RPA1, RPA3, RPAIN, RPF2, RPIA, RPL22L1, RPL26, RPL26L1, RPL36, RPL41, RPL8, RPN2, RPP25L, RPP30, RPP38, RPP40, RPS14, RPS21, RPS24, RPS26, RPS27A, RPS28, RPS6KB1, RPS7, RRM2, RRP1, RRP15, RRP1B, RRP7A, RRP9, RSBN1L, RSL1D1, RSU1, RTCB, RUVBL1, RUVBL2, RWDD4, S100A11, S100A13, S100A4, S100A6, S100A7, SAAL1, SACK1D, SAMM50, SAP18, SAP30, SAR1A, SAR1B, SASS6, SCAMP1, SCCPDH, SCD5, SCO1, SDC2, SDHA, SDHB, SDHD, SEC61G, SEH1L, SELENOW, SEMA4C, SEPHS1, SEPTIN11, SEPTIN7, SERBP1, SERTAD4, SET, SF3A3, SF3B1, SF3B2, SF3B4, SF3B6, SFPQ, SFT2D1, SFXN1, SFXN4, SHMT1, SIGMAR1, SIVA1, SKA2, SKA3, SKIC8, SKP1, SLC16A1, SLC25A10, SLC25A11, SLC25A4, SLC26A2, SLC27A6, SLC29A1, SLC35B1, SLC3A2, SLC5A6, SLC66A3, SLIRP, SMAD5, SMARCA4, SMARCA5, SMC1A, SMC2, SMC3, SMC4, SMC6, SMCHD1, SMIM30, SMKR1, SMNDC1, SMS, SMU1, SMYD2, SNRNP25, SNRNP27, SNRNP40, SNRNP70, SNRPA, SNRPA1, SNRPB, SNRPB2, SNRPD1, SNRPD2, SNRPD3, SNRPE, SNRPF, SNRPG, SNX2, SOD1, SON, SORD, SPATA33, SPC24, SPC25, SPCS2, SPCS3, SPHK1, SPR, SPRYD7, SREK1, SREK1IP1, SRI, SRPK1, SRPRB, SRRM1, SRRM2, SRSF1, SRSF10, SRSF11, SRSF2, SRSF3, SRSF7, SRSF9, SS18L2, SSB, SSBP1, STARD7, STAT1, STIP1, STMN1, STMN3, STMP1, STOML2, SUB1, SUCLA2, SUCLG1, SUGT1, SULT2B1, SUMO1, SUMO2, SUN1, SUPT16H, SUSD3, SUV39H2, SYAP1, SYNCRIP, SYNGR1, SYPL1, SYT12, TACSTD2, TAF11, TAGLN2, TALDO1, TAMM41, TARS3, TAX1BP3, TBCA, TBCD, TBL3, TCAF1, TCERG1, TCF25, TCF3, TCOF1, TDG, TEAD4, TECR, TELO2, TENM3, TESMIN, TEX30, TFAM, TFAP2C, TFB2M, TFDP1, TFF3, TGFB1, TGOLN2, TGS1, THOC3, THOC6, THOC7, THRAP3, TIA1, TIGAR, TIMCC, TIMM10, TIMM13, TIMM22, TIMM50, TIMM8A, TIMM8B, TIMP1, TINCR, TJP1, TK1, TLCD1, TM2D1, TM2D3, TMA16, TMA7, TMCO1, TMED2, TMED4, TMED9, TMEM11, TMEM120A, TMEM134, TMEM147, TMEM14B, TMEM167A, TMEM18, TMEM183A, TMEM208, TMEM248, TMEM256, TMEM38B, TMEM50A, TMEM59, TMEM70, TMPO, TMSB10, TMX1, TMX2, TNNT1, TNPO1, TOMM22, TOMM40, TOMM5, TOP1, TOP2A, TOPBP1, TP53, TPI1, TPM3, TPR, TPRKB, TPX2, TRA2B, TRAP1, TRAPPC1, TRAPPC2L, TRIM28, TRIP13, TRIP6, TRMT10C, TRMT112, TRMT61A, TRMU, TROAP, TSEN34, TSEN54, TSFM, TSLIG3A, TSN, TSPAN4, TSPAN6, TSR1, TST, TTC1, TTC39A, TUBA1A, TUBA1B, TUBB, TUBB4B, TUBB6, TUBD1, TUBG1, TUFM, TXLNG, TXN, TXNDC17, TXNDC9, TXNL4A, TYMS, U2SURP, UBA1, UBA52, UBAC1, UBB, UBC, UBE2B, UBE2C, UBE2D1, UBE2E3, UBE2I, UBE2N, UBE2S, UBE2T, UBL5, UBXN4, UCHL3, UCHL5, UCKL1, UFD1, UFM1, UFSP2, UGCG, UHRF1, UMPS, UNC119, UNG, UPF2, UQCC3, UQCR10, UQCR11, UQCRC1, UQCRC2, UQCRFS1, UQCRH, UQCRQ, USP10, USP14, USP39, UTP18, UTP23, UTP6, VAPA, VCP, VDAC1, VDAC2, VDAC3, VKORC1L1, VPS26A, VPS29, VPS35, VPS36, VRK1, WASL, WBP11, WDR18, WDR3, WDR33, WDR4, WDR43, WDR46, WDR54, WDR74, WDR77, XAB2, XPO1, XRCC5, XRCC6, XRN2, XTBD1, YBX1, YBX3, YDJC, YEATS4, YIF1A, YRDC, YTHDF2, YWHAE, YWHAG, YWHAH, YWHAQ, ZC3H11A, ZC3H13, ZC3H15, ZMPSTE24, ZNF106, ZNF326, ZNF385B, ZNF511, ZNG1E, ZNHIT1, ZNRD2, ZNRF1, ZP3, ZRANB2, ZWILCH, ZWINT

Column: 41467_2019_11721_MOESM3_ESM.xlsx-LTED_CD44H-Unnamed_0
Caption: cells, we carried out sorting driven, scRNA-seq of CD44-GFP luminal breast cancer cells. About **1**  Supplementary Data 1
Genes (414): ABCC5, ACLY, ACTG1, AGR2, AKR1A1, ALDH3B2, ANAPC11, ANAPC13, AP4E1, AR, ARF1, ARL6IP4, ARLN, ARMCX6, ARPP19, ASS1, ATF4, ATOSA, ATP5F1E, ATP5MC2, ATP6AP1, ATP6V1G1, BAG1, BAMBI, BASP1, BCAS3, BLOC1S4, BRK1, BZW2, C12orf57, C1orf122, CCNI, CD24, CDK2AP2, CDV3, CEBPB, CEBPG, CETN2, CHPF, CIRBP, CNIH1, COA4, COL9A3, COPS9, COX14, COX6A1, COX6C, COX7A2, COX7A2L, COXFA4, CRABP2, CRTAP, CSRP1, CST3, CTSD, CXCR4, CYSTM1, DAP, DBI, DDIT3, DDIT4, DDR1, DDT, DHCR24, DHCR7, DMKN, DNAJC4, DPM3, DSTN, DTWD1, DUSP4, DYNLRB1, ECH1, EDN1, EEF1A1, EEF2, EGLN2, EIF1, EIF2S2, EIF3H, EIF3L, EIF4B, EIF4EBP1, ELP2, EMD, ENPP1, ENSA, EOLA1, EOLA2, ERG28, ERGIC1, ERGIC3, ERP29, ESR1, FADS1, FAM120AOS, FAM177A1, FAM227B, FAM3A, FAM50A, FASN, FKBP2, FKBP3, FKBP8, FLNA, FLOT1, FSIP1, FTH1, FTL, FUT8, G6PD, GABPB1, GDAP1, GGCT, GNAS, GNB5, GPR160, GRINA, GRN, H1-2, H2AC25, H2BC15, H2BC21, H2BC5, HAX1, HEBP1, HERPUD1, HES1, HES6, HMGCS1, HSCB, ICA1, ID1, ID2, ID3, IDI1, IER3, IER5, IFI27L2, IGBP1, IGFBP2, IGFBP4, INSIG1, IRAK1, IRF2BP2, IRS2, IRX3, ISG20, JAGN1, JTB, KLF6, KLHDC2, KRT10, LAMTOR1, LDLRAD4, LEO1, LITAF, LMCD1, LMNTD1, LSM10, LSS, LTAP1, LYSMD2, MALSU1, MAN1A2, MAP1LC3B, MAP2K2, MAPK6, MARCKS, MAZ, MB, MCRIP1, MGST1, MICA, MID1IP1, MIF, MIF4GD, MIOS, MKNK2, MRFAP1, MRPL41, MRPS21, MSRB1, MTDH, MTHFD2, MVD, MXD4, MYO5A, MYO5C, NAA10, NACA2, NBDY, NBEAL1, NCOA3, NDUFA1, NDUFB1, NEU1, NHERF1, NHSL2, NKAP, NME4, NOP10, NOP53, NPC2, NPDC1, NR3C1, NR4A1, NR4A2, NUCB2, NUDT14, NUPR1, OPTN, OST4, OXLD1, P4HB, PABPC1, PCBP2, PCK2, PERP, PFDN5, PHF14, PHGDH, PHLDA3, PIGBOS1, PIGP, PLAAT3, PLEKHF2, PLPP2, PNRC1, POLR1D, POLR3GL, PPDPF, PRDX5, PREX1, PRR13, PRR15, PRSS8, PRXL2A, PTGER4, PTP4A1, PTP4A2, PYCR1, RAB25, RAB39B, RABAC1, RACK1, RASD1, RBCK1, RBMX2, RDH11, RHOC, RHOV, RNF11, RNF167, RNF187, RNF43, RNF7, RPL10, RPL10A, RPL12, RPL13A, RPL14, RPL15, RPL18, RPL18A, RPL19, RPL22, RPL23, RPL23A, RPL27A, RPL28, RPL29, RPL3, RPL30, RPL31, RPL32, RPL34, RPL35, RPL35A, RPL36, RPL36A, RPL36AL, RPL37, RPL37A, RPL38, RPL39, RPL4, RPL41, RPL6, RPL7, RPL9, RPLP0, RPLP1, RPS11, RPS13, RPS15, RPS15A, RPS16, RPS17, RPS19, RPS20, RPS23, RPS25, RPS27, RPS29, RPS3A, RPS4X, RPS6, RPS8, RPS9, RPSA, RSL24D1, RTL8A, RTL8C, RTRAF, S100A14, S100P, SAT1, SCAND1, SCD, SDF2L1, SELENOM, SELENOP, SEMA3C, SERF2, SERP1, SERPINB6, SESN2, SETD5, SEZ6L2, SGCG, SHMT2, SIAH2, SLC25A1, SLC25A6, SLC27A5, SLC38A1, SLC38A2, SLC39A6, SLC50A1, SLC75A1, SLC7A11, SMDT1, SMIM20, SMIM26, SMIM29, SPDEF, SPPL2A, SPTSSA, SPTSSB, SQLE, SQSTM1, SREBF1, SRP14, SSR2, SSR4, STARD10, STC2, SULF2, SWI5, SYNGR2, TADA3, TAX1BP1, TCEAL4, TENT5A, TFF1, TFPT, TIMM9, TIPIN, TMED3, TMEM106C, TMEM125, TMEM179B, TMEM219, TMEM230, TMEM258, TMOD2, TMOD3, TOMM20, TOMM7, TPT1, TRIB3, TRIM7, TRPM7, TSC22D1, TSC22D3, TSPAN13, TSPO, TSTD1, TTC3, UBXN1, UCP2, UFC1, UQCRB, UQCRHL, USF2, USP32, USP8, VAT1, VTI1B, WARS1, WBP2, WDR72, WFDC2, XBP1, XIAP, ZBED11, ZFAND1, ZNF467, ZNF580, ZNF581, ZNF703, ZNF706, ZNF90
